Paper: PMC10038976
Gene lists read by software from the paper's tables and supplementary files (Rummagene). Names were converted to human gene symbols, whatever the organism studied; row order is not kept.

Column: 726_2022_3229_MOESM1_ESM.docx-0-Online_Resource_1_Primer_sequences_of_gene_expression_measured_by_qPCR
Caption: Supplementary file 1 (DOCX 14 KB)
Genes (7): PPARG ACACA TBP LEP DGAT1 SCD CPT1A

Column: 726_2022_3229_MOESM6_ESM.docx-0-Unnamed_0
Caption: Supplementary file 6 (DOCX 16 KB)
Genes (7): ACACA CPT1A SCD FASN DGAT1 LEP PPARG
